Paper: PMC4318759
Source: Rummagene, which extracts columns of genes from supplementary tables. Genes are given as human symbols even where the study used another organism, and not in the table's order.

Column: v1.xml-Table_1-Protein
Genes (7): COMT, MAOA, SLC6A3, DRD3, DRD2, DRD1, DRD4
